Paper: PMC8989231
Source: Rummagene, which extracts columns of genes from supplementary tables. Genes are given as human symbols even where the study used another organism, and not in the table's order.

Column: pone.0266523.s003.docx-0-Unnamed_0
Caption: We evaluated potential multiplicative interaction between smoking exposure and protein concentrations (**S3 Table**)  Association of selected proteins with lung function stratified by smoking status.Beta coefficient represents correlations between lung function and protein distribution. MV model adjusted for age, sex, body mass index (BMI), smoking status (current, former, never), pack-years of cigarette smoking, and diabetes mellitus (yes/no). Interaction term (smoking status*biomarker) was evaluated in total sample.(DOCX)  Click here for additional data file
Genes (5): ADM, AGER, IGFBP2, NPPB, SERPINE1

Column: pone.0266523.s002.docx-0-Unnamed_0
Caption: inversely with FEV1%predicted, including proteins representing adipokine and inflammatory markers (Fig 1, Table 2, **S2 Table**)  Association of 71 cardiovascular disease related plasma proteins with baseline FEV1%predicted, FVC%predicted, and/or FEV1/FVC.Beta coefficient represents change in lung function measurement per 1-SD change in rank normalized protein. MV model adjusted for age, sex, body mass index (BMI), smoking status (current, former, never), pack-years of cigarette smoking, and diabetes mellitus (yes/no).(DOCX)  Click here for additional data file
Genes (53): ADAM15, ADM, AGER, AMBP, ANGPTL3, APOA1, APOB, B2M, BCHE, C2, CCL2, CD14, CD163, CD40LG, CD5L, CDH13, CNTN1, CRP, CXCL12, CXCL16, DPP4, EFEMP1, FBN1, FGF23, GDF15, GP5, GRN, IGF1, IGFBP1, IGFBP2, IGFBP3, IL6ST, KLKB1, LDLR, LPA, MCAM, MMP8, MMP9, MPO, NCAM1, NPPB, NRCAM, PMP2, PON1, PPBP, REG1A, SAA1, SELP, SERPINA10, SERPINE1, TIMP1, TSC22D3, VEGFA
